Gene lists read by software from the paper's tables and supplementary files (Rummagene). Names were converted to human gene symbols, whatever the organism studied; row order is not kept.

Genes (9): ACO1 CYBRD1 FTH1 FTL HAMP HFE IREB2 SLC40A1 TFRC
Column: ijms-26-11153.nxml-Table_1-Genes; ijms-26-11153.nxml-Table_2-Genes; ijms-26-11153.nxml-Table_3-Gene

Paper: PMC12652460
